Paper: PMC9713702
Gene lists read by software from the paper's tables and supplementary files (Rummagene). Names were converted to human gene symbols, whatever the organism studied; row order is not kept.

Column: Table_1.xlsx-Table_S1-Object
Caption: pre-screened 126 potential NRGs closely associated with prognosis through the univariate Cox regression ( **Table S1**)  Click here for additional data file
Genes (124): CHMP2A, FTL, RIPK1, H2AC25, TICAM2, DNM1L, JAK3, PLA2G4A, PLA2G4C, VDAC2, H2AC19, TNFSF10, IFNGR1, H2AC4, STAT2, AIFM1, CAPN2, SQSTM1, FASLG, SLC25A31, IFNA21, TRAF2, MACROH2A1, GLUD2, IFNGR2, PLA2G4B, TLR3, GLUD1, H2AC8, IFNB1, SLC25A5, FAF1, CAPN1, TLR4, MLKL, IFNG, H2AC14, MAPK8, TRAF5, PYCARD, FAS, MAPK9, H2AX, CASP8, SPATA2, CYBB, IFNA4, IL1B, CHMP7, H2AC16, TNFRSF10B, STAT3, CHMP2B, STAT5B, TICAM1, MACROH2A2, GLUL, IFNA17, HMGB1, ALOX15, IFNA14, CAMK2G, BAX, BCL2, BID, PPIA, TRADD, PARP1, XIAP, H2AC17, STAT1, TNFRSF10A, H2AC12, SMPD1, MAPK10, RBCK1, STAT5A, TNFAIP3, FADD, PGAM5, IL1A, TYK2, TNF, IFNA7, CYLD, IFNA5, RIPK3, BIRC2, SPATA2L, TNFRSF1A, H2AC7, FTH1, IRF9, ZBP1, IFNAR1, HSP90AB1, H2AC18, TRPM7, H2AZ1, H2AJ, H2AZ2, IFNA1, BIRC3, H2AB2, H2AC20, PYGB, CAMK2D, VPS4A, H2AC21, H2AB3, IFNA10, STAT6, PPID, PYGL, CHMP4C, CFLAR, CASP1, H2AC6, H2AC13, JAK1, SLC25A4, H2AC11, VDAC1, CAMK2A
